Paper: PMC1298933
Gene lists read by software from the paper's tables and supplementary files (Rummagene). Names were converted to human gene symbols, whatever the organism studied; row order is not kept.

Column: gni182.nxml--Gene
Caption: were measured in triplicate on a Corbett Research RG3000 using the primers shown in **Table 2**  Second round inner primersESR1TOP2ACCND1PTENMDM2TP53VEGFMYCPgRBSGGSTM3MKI67MELKMAD2L1BUB1TPD52HPRTNAT1E2F1TGFB2TGFB3SMAD4RELABTF3
Genes (23): TGFB3, VEGFA, SMAD4, MAD2L1, HPRT1, MKI67, BSG, BTF3, CCND1, MDM2, MYC, TP53, TPD52, MELK, PTEN, BUB1, E2F1, TGFB2, TOP2A, GSTM3, NAT1, RELA, ESR1
